Paper: PMC10694069
Gene lists read by software from the paper's tables and supplementary files (Rummagene). Names were converted to human gene symbols, whatever the organism studied; row order is not kept.

Column: mmc1.docx-1-Gene
Caption: Multimedia component 1
Genes (5): SLC27A1 GAPDH LIPE FAS CPT1B
